Paper: PMC10860273
Source: Rummagene, which extracts columns of genes from supplementary tables. Genes are given as human symbols even where the study used another organism, and not in the table's order.

Column: 13073_2024_1303_MOESM1_ESM.xlsx-Table_S11-Table_S11_Canonical_marker_genes_for_8_cell_subsets_in_myeloid_cells_of_pan-tumor_TIMEs
Genes (58): MS4A6A, FCN1, RGS18, S100A4, GCA, FOS, S100A6, TYMP, SAMHD1, LGALS2, TIMP1, VIM, GLIPR1, VMP1, CRISPLD2, LYZ, CXCL14, EMP3, CORO1A, DUSP6, SELL, MNDA, RETN, NAMPT, MSN, FGL2, SERPINB1, MTARC1, NCF2, S100A10, TSPO, GABARAP, PLBD1, SH3BGRL3, CFP, CYP1B1, DUSP1, CSF3R, CLEC12A, NUP214, S100A9, S100A8, S100A12, FPR1, CLEC7A, LCP1, CD36, HMGB2, ZEB2, COTL1, GAPDH, CEBPB, TALDO1, VCAN, ASGR1, AP1S2, SOD2, SERPINA1

Column: 13073_2024_1303_MOESM1_ESM.xlsx-Table_S11-Unnamed_1
Genes (146): NRARP, TAGLN2, RAB7A, EZH2, FNBP1, NCOA7, RAMP1, PRKAR2B, SDHA, PTPN2, CDK2AP2, NRBF2, ACTN1, RAB11A, PTPN22, CAP1, MAPK9, GSTP1, HLA-DOB, CPVL, SCFD1, SNAP23, UBE2V2, OSBPL9, TMEM50B, EIF5A, SNX3, PPA1, CAMK2D, DESI1, RGS10, PAK1, MSRB1, LIMD2, ATG3, HDAC9, CPNE3, DHTKD1, HLA-DPA1, TWF2, OTUB1, CSRP1, DYNC1LI1, PRMT2, S100B, HLA-DQA1, CBL, HLA-DQA2, AIM2, PDIA3, RNH1, CCND1, LYRM4, HLA-DQB1, CYP2E1, VAC14, TPD52, CRTAM, RHOF, PDE4DIP, PSMC6, IDH3A, GSTM4, PSMA5, ASAP1, CNN2, TAP1, UBE2N, AKAP6, PSTPIP1, TLR10, BZW2, ERAP2, XCR1, CADM1, LY75, SNX20, ACTR3, EIF6, ZBTB46, IFT20, LCP1, OXSR1, NDRG2, KIF16B, ADSL, TPM3, PSME2, ASB2, ATP1A1, DBN1, ITSN2, ANXA6, MDH2, CDK2AP1, ARF6, HMGA1, DCXR, DPP4, PLCD1, ARF5, PSMB8, HLA-DRB5, ANPEP, ETFA, THRB, DST, XRCC6, HNRNPLL, RAB11FIP4, RAB30, CDKN2C, RAB11FIP1, LRBA, PARP1, LIMA1, HSD17B10, ARPC5L, DNAJC4, PSMB6, PSMB9, DUSP4, CAND1, TACSTD2, HLA-DPB1, BLOC1S6, PACSIN2, ITGB7, RNF8, FCRL6, STX12, RAB29, YIF1B, FOXN2, NAAA, PPT1, PSMD3, ST7, CYP2S1, PRKD3, PTDSS1, PSME1, ZYX, RAB5A, DECR1, CYB5R3

Column: 13073_2024_1303_MOESM1_ESM.xlsx-Table_S11-Unnamed_2
Genes (53): HMGN2, CKAP2, RFC2, CHEK1, UBE2C, FCER1A, RAD51C, TK1, PRC1, PCNA, RRM1, HELLS, FANCA, AURKB, MCM5, CKS1B, CKAP5, MCM6, MCM2, SMC1A, RFC5, OSTC, MCM7, RAD51AP1, LMNB1, SKA2, STMN1, TYMS, CD1A, MCM3, PKIB, CHEK2, CENPW, SMC4, NCAPD2, HLA-DQB2, DBF4, USP1, CD1B, CENPM, SPC24, LY86, MCM4, CENPN, MAD2L1, NCAPH, SMC2, TUBA1B, CD207, YWHAH, DNMT1, RPA3, GMNN

Column: 13073_2024_1303_MOESM1_ESM.xlsx-Table_S11-Unnamed_3
Genes (149): DOCK4, MAFB, FABP5, TFRC, CD9, CCR1, SLC7A7, CFD, CTSL, CD99, CTSC, CSF1R, ANXA5, CTSD, RASGEF1B, LILRB4, SNX6, STAB1, ABCA1, CXCL3, CXCL8, PDE4DIP, SRGAP2, TNFRSF1A, LGMN, PPARD, HIF1A, CD14, PHLDA1, CD93, SDCBP, FNDC3B, C1QA, SIGLEC9, HLA-DPA1, FCGR2B, MARCKS, TNF, BTG2, EGR1, SLC8A1, CD74, C3, RALGDS, RUNX1, JUN, MRC1, GSTO1, FCGR1A, TYROBP, HAVCR2, FCGRT, CEBPB, KLF2, CEBPD, SGK1, RAB1A, GRN, LRP1, DRAM1, CREM, SERPING1, CTSB, CD83, SPP1, PSAP, NRP2, GBP2, ATP6V1B2, CCL4, RAPGEF1, METRNL, CD63, MYO9B, BRI3, HSPB1, ITGAV, HSPA1B, ABL2, HLA-DMA, ASAH1, C1QB, HLA-DMB, HSPA1A, ARL8B, SQSTM1, CD81, FCER1G, HLA-DRA, PREX1, PLEKHO1, CCL3, BCAT1, P2RX7, SAT1, ANPEP, HES1, GPX3, CCL2, ADAP2, ANXA2, CALR, CXCL2, CLEC10A, LYVE1, TGFBI, LTBR, ITSN1, ATF3, MMP9, ITGAM, GPNMB, ARAP1, MS4A7, PLXNB2, PRNP, TNS1, APOE, PLA2G7, C1QC, MMP19, HLA-DRB1, MIF, MSR1, CTSZ, STX4, PLTP, APLP2, IL10, ICAM1, FCGR2A, ATP6V1C1, CCL3L3, CXCL10, IRAK1, TIMP2, PLAU, RBM47, HMOX1, TFEC, IL6, ITGB2, PLBD2, NR4A2, CD163, GNA13, PLIN2, RIN2, CYBB

Column: 13073_2024_1303_MOESM1_ESM.xlsx-Table_S11-Unnamed_4
Genes (44): IL33R, CLU, LAPTM4A, SAMSN1, ALOX5AP, CD69, CD82, TIMP3, LAT, PRDX6, NSMCE1, ACSL4, UBB, CD22, PBX1, LDHB, TPSB2, TPSD1, EMP3, SIGLEC8, ELF1, HSP90AB1, HPGD, MS4A2, SIGLEC6, CKLF, HPGDS, TNFSF10, NPM1, KIT, TSC22D1, LMO4, PEBP1, CSF1, CPA3, IFITM2, LMNA, CTSG, ANXA1, VWA5A, TPSAB1, GATA2, LTC4S, PTMA

Column: 13073_2024_1303_MOESM1_ESM.xlsx-Table_S11-Unnamed_5
Genes (37): BMP2K, SLC22A23, CNR2, CCR7, ARHGAP28, FSCN1, HIVEP1, STAP2, RNF115, EXTL1, CNR1, IL15RA, CDKN2B, IL15, DAP, PCGF5, CCSER2, SAMSN1, SLCO5A1, SERINC5, INSM1, ZC2HC1A, ANKRD33B, ITGB8, RABGAP1, GPR52, NUDT17, NET1, GYG1, ADCY6, OGFR, LAMP3, PHF24, GYG2, FAH, ANXA3, ADORA2A

Column: 13073_2024_1303_MOESM1_ESM.xlsx-Table_S11-Unnamed_6
Genes (68): CNIH4, TESC, ARHGDIB, STXBP2, LST1, CDKN1C, THEMIS2, PTPN6, ABI3, RAP1B, RHOG, FLI1, CD37, SPI1, KLF3, ZNF703, GIMAP7, FGR, VAMP5, OAS1, BCL2A1, SPN, FKBP1A, HLA-C, LIMD2, TXNIP, GNAI2, ARRB2, LYN, AIF1, ARPC1B, MTSS1, LRRFIP1, CX3CR1, SLC44A2, ATG3, DRAP1, SLC25A6, CLEC12A, TNFRSF1B, ARPC3, PRELID1, PLAC8, PYCARD, FCGR3B, FCGR3A, ICAM2, LILRB1, LTA4H, CDH23, RHOC, POU2F2, ARPC2, CALM2, LILRA5, VASP, TCF7L2, PILRA, GSTK1, IFITM2, PECAM1, CD52, PTPRC, DOK2, LILRA1, IFITM1, LILRB2, GMFG

Column: 13073_2024_1303_MOESM1_ESM.xlsx-Table_S11-Unnamed_7
Genes (82): AREG, RAB11FIP1, SEC61G, SEC11C, LY9, LUC7L3, ZFP36L2, OSTC, ZNF706, TPM2, VAMP8, GAS6, NUCB2, HSP90B1, IRF7, GZMB, SUB1, SPIB, PDIA4, MTDH, CLEC4C, TXN, COMMD6, IL3RA, SOX4, HERPUD1, PTPRE, MEF2C, DERL3, CCDC50, GPX1, SRP14, SSR4, JCHAIN, SEC61B, ARGLU1, PLP2, FKBP2, MZB1, LILRA4, PPIB, PNISR, IRF4, ARL4C, PTGDS, CNPY3, IRF8, MYL12A, OST4, DSTN, UGCG, IRF2BP2, HMGN1, CYB561A3, OFD1, PHB1, STMN1, RGS1, APBB1IP, CXCR4, BCL11A, HINT1, SPCS1, MPEG1, DNAJC7, RRBP1, EEF1B2, UBE2J1, PLD4, PARK7, RAC2, TCF4, SLC15A4, SERPINF1, APP, RBX1, TRAM1, GPR183, NACA, PPIA, TAGLN2, CCDC186

Column: 13073_2024_1303_MOESM2_ESM.pdf-6-S100A12
Genes (17): LEF1, CLEC9A, C1QC, CDKN1C, DNASE1L3, GZMK, TPSAB1, BATF3, SPP1, HAVCR2, PKIB, LILRA4, CCL20, CD207, LAMP3, CCR7, FSCN1

Column: 13073_2024_1303_MOESM2_ESM.pdf-6-Unnamed_3
Genes (16): SP100, IL23R, TNFRSF9, ICA1, GZMK, TCF7, RORC, PDCD1, IL2RA, STAT1, FOXP3, CCR7, CCL5, NR4A1, PLSCR1, TNFRSF18

Column: 13073_2024_1303_MOESM2_ESM.pdf-6-Unnamed_4
Genes (7): ITGAX, BCL6, TNFRSF13B, MZB1, AICDA, JCHAIN, TCL1A

Column: 13073_2024_1303_MOESM2_ESM.pdf-7-FLOT1
Genes (29): CAMK2B, CTNNB1, HDAC2, PIK3R2, PATZ1, NANOG, ATP5PF, STX3, CHD5, STOML2, APP, CDK2, SPTBN2, MYEF2, YWHAE, ABL1, PPP1CC, HINT1, ABL2, ARHGAP32, ATP5F1B, TBC1D14, PAX3, SALL1, RGS3, MTA3, MAPT, TRO, PRMT5

Column: 13073_2024_1303_MOESM2_ESM.pdf-7-CTNNB1
Genes (29): NRG2, SLC39A6, CTNND1, PERP, ARHGAP32, PUS3, CADPS2, CAMK2B, HOXC6, UPF2, IGF1R, TEAD2, PINX1, PCSK2, DOK5, SOCS6, RAB6C, RAD50, TEAD4, CDH1, OVOL1, HOXC5, RAB6B, CDH3, ERBB2, RGS3, TEAD1, PRDX6, ABL1

Column: 13073_2024_1303_MOESM2_ESM.pdf-7-UBA2
Genes (26): BTC, PSPN, PIK3R2, SHC2, NANOG, FGFR2, CTNND1, SOX2, IGF1R, GDNF, IRS1, VAV2, GFRA1, CTNNB1, ERBB2, RASGRP3, FGF9, MET, GRIN2B, PTK2, NRTN, ERBB3, SOS1, NRG2, IRS2, DKC1

Column: 13073_2024_1303_MOESM2_ESM.pdf-8-GRB2
Genes (29): CDC42, APP, PTEN, RHOA, CLNS1A, PKN1, HAVCR2, LYN, PTPN6, JUN, SET, RPL27, RARA, SH3BP2, INPP5D, SYK, CSF2RB, STAT3, CASP4, STING1, SMAD2, SOCS3, PRKAR2A, FLNA, PTPN12, NHP2, CDC42EP2, INPPL1, CHD4

Column: 13073_2024_1303_MOESM2_ESM.pdf-8-GRB2_1
Genes (29): CRISPLD2, STAT5A, SMAD3, ACTR2, LIPA, WAS, PRKACA, RAC2, PPM1F, DICER1, ACTB, CSF2RB, DIAPH1, RHOA, RXRA, HCK, PLEKHO2, VAV1, PTPN12, NOTCH1, BACH1, ZFP36L1, PTPN6, RHOC, ACTG1, INPP5D, RARA, HCLS1, SMAD2

Column: 13073_2024_1303_MOESM2_ESM.pdf-8-BRD2
Genes (29): POLR2J, HBEGF, STAT3, ARPC2, POLR2L, GRB2, RHOA, POLR2G, LYN, STAT6, EREG, TYK2, NRG1, RPS27A, PRKACA, SOCS3, IL6R, CDC42, ACTR2, IL13RA1, RAC1, PTPN6, SH3KBP1, ARPC3, UBA52, H3-3A, CNTRL, POLR2E, VAV1

Column: 13073_2024_1303_MOESM2_ESM.pdf-9-PTPN11
Genes (29): LGALS9, CD80, THADA, JAK2, XPO6, RAD54B, IL6ST, STAT3, IL2RG, PDS5B, IL2RB, FANCA, LCP2, PAG1, CTNNB1, CD79A, VAV1, STAM, CIP2A, ATR, SH2D2A, TYK2, NTRK1, JAK3, PTPN6, KIF14, TSC1, CSK, LASP1

Column: 13073_2024_1303_MOESM2_ESM.pdf-9-PTPN6
Genes (29): MYO7A, PIK3AP1, CD80, SIGLEC1, IL6ST, GNLY, TYK2, GBP1, JAK2, IFNG, MS4A6A, HHLA2, PTPN11, AIF1, CXCR6, KIRREL2, CD200, SIRPG, LILRB2, TNFRSF8, TANK, VCAM1, SIRPB1, CD200R1, GBP2, PAG1, TNFSF10, CRTAM, CCR1

Column: 13073_2024_1303_MOESM2_ESM.pdf-9-LGALS9
Genes (25): SEC24A, PTPRJ, PTPN6, STAT1, CTSD, NTRK1, CLTA, CD3D, JAK3, AP2S1, CD79A, PAG1, STAT2, JAK2, IL2RB, PTPN11, PIP5K1B, IL2RA, SEC24D, LCP2, SAR1B, CD80, IFNG, PTPN22, VAV1
